Paper: PMC6617700
Source: Rummagene, which extracts columns of genes from supplementary tables. Genes are given as human symbols even where the study used another organism, and not in the table's order.

Column: 12864_2019_5921_MOESM2_ESM.xlsx-Genes_associated_to_GP1_or_GP2-Gene_Name
Caption: sequences rich in AU3 codons (approximately 600 such genes are shown in Additional file **2**)  Table S2. List of human transcripts significantly enriched in either AU3 (GP1) or GC3 (GP2) codons in the GO analysis (see Methods for details). (XLSX 111 kb)
Genes (1240): DHRS3, SERPINF1, MAPK11, SPTSSB, IFT80, RRM1, CMKLR1, DDX10, GATA4, RXFP3, HACE1, CCNH, DDX21, SUN2, EREG, BANK1, MCOLN1, RAPSN, PROP1, IGSF9B, SLC35H1, SMNDC1, CCR7, IGFBP5, TSNAX, FBXL15, MAGOH, RAN, GREM2, ROR2, STX1B, CACNA2D2, GNL3, JUN, CNIH2, NR1H3, TRIM62, EN2, DMRT2, WNT10A, MTBP, GCFC2, ZFP36L1, SDC1, KCNAB2, C1QTNF1, RNF111, AVPR1A, CIB2, WDR35, PRKCZ, HSPD1, UGT8, CCT8, HAUS3, TSG101, SLC39A13, MTNR1A, PTK2B, BARD1, KIF27, GPC1, TRNT1, EFNB1, GPR26, EIF5A2, SIAH2, DBX1, PSMD14, RBL2, RBM41, WNT1, SLC38A10, IRX4, USP14, PITX2, LRTM2, DDX42, ZMIZ1, MBNL3, ADORA1, CSTF1, HLX, PPP6C, PNPT1, MNAT1, PDX1, SEMA4C, SPDYA, TAF7, PIRT, EVC, CYP26B1, KIF15, TFRC, FCF1, DEK, RECQL, NUP58, HGF, BRIX1, CNP, TAF9, GALR1, FZD7, BAIAP2, GPR101, IQCB1, EPHB3, KRR1, SIRAL1, PPP3CA, CHEK2, NPAT, CDC27, TSKU, KCNJ5, UBE2K, FOXI1, RIOK3, TRDMT1, ATP6AP1, NVL, DDX6, CEP57, WDR1, TDP2, HOXB7, CCP110, NSA2, MTFMT, AKT2, VAPA, ASZ1, ERCC6L, FBLN1, SYT12, RAB18, AQP8, ACTR3, ALPL, ATG3, GRIN1, ATP1B2, UTP15, XRN2, CSTF2T, RNF34, HAUS1, PLA2G10, YTHDC1, TFB2M, RPS6KA2, TRMT6, FAM20C, SMO, CPSF2, AMN, HOXC9, MEF2D, MCTS1, EAPP, PSKH1, LRRC4, PSMA3, RANBP17, NPPB, RPAP2, WSB1, TACR2, CACNG4, FEZF2, CNEP1R1, MYL11, S100A4, CIRSR, ADRA1A, ELAC1, CLCNKB, CNGA3, MYO7A, SPAST, NKX2-3, HCN3, TRIM71, HSD11B2, NCDN, PPIG, FGF20, TBX3, CLOCK, NR0B1, ABAT, MPHOSPH6, RARRES2, VDR, MARK1, RTN3, FOXE3, HBS1L, PATL1, TNF, OTP, PTH1R, HELB, PPWD1, ARL13B, RO60, FOXN4, RAE1, RAB3A, TACSTD2, BCL9L, SLC22A1, NOG, ZC3H8, PAX8, ADORA2A, CSNK2A1, MXRA8, PRPF3, ALX4, FLNA, MRPL44, MBNL2, CERT1, XRCC5, MSGN1, HORMAD1, CUL1, CLSTN3, ISL2, COMP, LLGL2, EFNB3, SIM2, UBE2G1, RBM17, LTB4R, ADRB3, NUP54, NUP88, CNR1, POLG2, PIAS1, LHX9, TMEM33, GRHL3, KCNIP3, F2, RBM39, DUSP6, POC1B, MRPS9, TMEM79, SDCCAG8, EIF3A, APOBEC4, NAP1L1, PEX12, MED6, HTR1D, EPC2, IMPACT, ADRA2C, CNTN2, HSPA2, ADCYAP1, ERBB2, WNT7A, USP8, ATF2, DHX15, RAD23B, TRMT10C, AQP6, NEUROG1, NLRC4, SP5, CRY1, HAND1, FBXO5, BMP6, STX1A, SLC25A23, EMX2, P2RX3, CALB2, CHRM4, HOXB13, RPL5, TFAM, SYPL2, MAPK3, EXOSC9, CNOT8, GPI, EIF4E3, PPP1R1C, SIX6, RPS6KB1, RXRA, LARS1, LRRC24, MYC, SSB, BCAS2, ALKBH3, DIMT1, IQUB, IFNG, CEP76, ANAPC1, ATL1, CDC42, KPNA1, SPAG1, PITPNB, KDM3A, KCNG1, RNF141, SP6, TERT, GFRA3, ADM, AKT1, PSMC6, KIF5B, PRKX, HTR1B, EEF2, RBBP6, LSR, AGXT, VASN, SPC25, CIB1, NR0B2, RPP40, ITPKA, NUP155, LSM14A, ACVRL1, RNMT, CCR10, CSF1R, LEP, OSR1, SLC30A10, NKX2-5, HOOK3, SLC38A3, GSC, FARSB, NODAL, SF3B4, CSF3R, FGF6, GNAZ, RGS19, PPARGC1A, SLC35C1, NPHP4, MAK16, PSMA5, SLC22A6, RNF19A, MYOD1, WASL, DPYSL5, PAPOLG, CNNM4, GRIN2C, KNTC1, CCNG1, CPSF6, FOXH1, ATOH1, UHRF2, MSH2, GHSR, KCNS2, FZD9, WEE1, VAMP4, UTP3, STRAP, SLBP, DGKQ, NR1H2, RNF112, CENPL, GIP, PPP1CA, UBE2F, NCBP1, GSN, HOXA6, SARNP, NPR1, RFC4, DARS2, FZD5, PSMC1, PAPOLA, STAR, COPS8, SAXO6, RPGRIP1L, METTL14, CCNE2, CCDC59, UBXN2B, PDE6B, NKX2-1, MPHOSPH10, PRPF18, BIRC2, RC3H2, PITX1, RPL14, ID3, RARG, GEMIN2, BBS10, PHOSPHO1, TBCE, FTMT, FKBP8, PLXNB2, ESCO2, RAPGEF3, GOLGA4, GTF2H2, HNRNPU, EIF3M, EPHB1, RD3, TERF1, BBS5, GNL2, PAK3, PSMA4, CSF2, NAP1L4, PSMD12, MSLN, KCNG4, USP25, TGFB1I1, NEUROG3, DLL4, SSTR2, PPDPF, LDB1, UCHL5, NSUN2, MYCL, RBM28, EPS8, RAD51, CD2AP, SCN2B, PUS3, IWS1, MORF4L2, ZSWIM2, HELQ, LIN28A, SULT1B1, PSMD5, DDX1, ATP1A2, CLCN7, HNRNPH1, NPBWR1, NDST1, TYW2, PTF1A, GAR1, TBP, CDK5, HTR5A, ACO2, CLK1, ALOXE3, HMX3, CUL4B, SLC35A3, MYCN, ZC3H11A, TGM2, KAT2A, PLCG1, PKN1, HOXB5, TRUB1, KPNA2, SOCS3, CTF1, GCK, SLC46A2, CAND1, CEP70, BMP7, CDC6, IHH, KIF18A, SSX2IP, TSN, GNA11, FBXL4, VANGL2, TRIP12, RPL35A, RNF14, CLSPN, HAPLN3, YWHAE, PRELP, SLC39A4, PTGIR, CEP97, NUFIP1, TAF11, RPL23, DYNC2LI1, TRPV4, KCNJ12, IGFBP4, EIF4E, CHAMP1, SNX33, PF4, ATOH8, STAT5A, ADCY3, TPCN2, NDRG4, GDI1, TRIM37, PCDH8, WDR43, MGME1, LTB4R2, FXYD1, IRS2, SOX10, RARA, RTCB, DHX36, SLC25A24, HAPLN2, OSBPL8, GUCA1A, GSX1, CALHM1, DYNC1LI1, CRHR2, CPLX3, FFAR3, ASCL1, EZH2, NKX6-1, C1QTNF5, EIF2S2, CEBPD, ARC, CPSF3, LHX1, GRHPR, PSMD6, FAM20A, MAD2L1, SLC6A1, SYF2, EIF2S1, ZBTB42, TENT2, HMX2, ADCY5, HNRNPH2, NKX3-1, ITPR3, PTGER1, HMG20B, GPR35, SNAI1, NLE1, DLL1, FOS, PSMA6, FZR1, RCHY1, FASN, FOXO3, UBE2D3, CRH, TBX6, IRX5, NPM1, ZCCHC8, RPL4, TSEN2, CCT5, WNT6, MAD1L1, MCMBP, S1PR2, SFRP2, LZTS1, CEP55, RBBP7, SIRT2, GRIK3, VPS37A, INSRR, RARS1, SMC3, TCF21, RAD18, TH, GPR17, MTIF3, CHRNB4, MATN1, BMP8A, MMP9, DDX52, PPP2R3C, COPS4, KCNJ14, ORC2, F2RL3, SCX, TIMP1, PTGDS, USP29, HOXA11, PPP1CB, EHD3, PSMD1, GDF2, HTRA1, DRGX, EEF1E1, HPCA, AREG, SHANK1, NUP35, VAX1, DDX47, PTBP2, LRPPRC, EPHA2, FOXA2, DNM2, GFER, EDN2, GDF6, TCEANC, LEO1, ITGB4, DMRT3, ATM, BRCA1, FA2H, GTF3C5, GFAP, SEMA3F, PHAX, TAB1, DSN1, TMEM38A, HLTF, ADCY4, NDC80, KLHL9, FCER2, DLG4, AMPD2, NR5A1, MTERF3, USP1, SRC, EMP2, TMF1, WNT11, IVNS1ABP, LHX5, RET, NUP107, SLC11A1, KPNA4, OSGEPL1, CCDC47, MEI4, CDKN3, CHGA, PDCD6IP, TDG, RFNG, ST14, EFNA4, EHD4, CSTF2, GHRL, PBK, PLXNA1, ITGB1, KIRREL1, ZIC1, CCT4, ELP1, CCNA2, RIOK2, SMARCA5, S1PR1, KCNK4, ORC4, TARS1, XRCC2, CCNB1IP1, PTEN, PELI1, GRM2, GTF2F2, NTF4, SLC25A25, HOXA3, HTATSF1, LBX1, CWC15, SEMA6C, CRYGD, PPP2R2A, SPDEF, UBE2D1, FIGNL1, SULF2, AVPR2, ADA, SLK, TFEB, EXTL1, HOXD4, GPR27, CUL2, USH1G, ROGDI, BBS7, FJX1, FGFRL1, CLCNKA, KCNS1, ITGA3, RRM2B, RNF2, MTERF2, FUOM, ELAVL2, WNT10B, ACTR2, APOE, UBE2A, CHST11, PLCD1, KCNN4, PSME3, RBBP4, MIXL1, ANAPC7, TRIM72, FZD1, DRD2, LLGL1, CCNG2, MAPK8IP2, DBR1, TBXA2R, GPR4, IARS1, SEMA6B, POLR2B, MAPK12, TMEM119, GTF3C6, AQP2, DDX18, DMRT1, EZR, SRSF5, VAX2, G3BP2, HTR6, POU4F2, WNT9B, SYCP2, SERPINA5, PCSK9, SRFBP1, LATS2, DDX3Y, SOX9, NEK7, GRM6, TTF1, GPR6, ADCY9, P2RY6, ELOC, RRN3, INTS2, TCEA1, SHROOM2, ANAPC2, TRIM36, CRTC1, TAF1B, ACTL6B, GATA3, RPF2, MAK, CSNK1D, LIF, SEMA4A, PRIM2, TAF9B, CWC27, PIK3R1, DNAJC2, RRP15, SLC30A3, TRAF6, BIVM, HOXB9, GTF2E1, WDR12, PAFAH1B1, TRPV1, UBE2N, LTV1, SMARCAD1, TXNL4B, DDX59, CDC7, KCNA7, ANAPC4, OPRK1, SMC6, CTDSP1, EIF2AK1, SNTA1, MYMK, LHFPL5, SYN1, RPS3A, GATA5, CACNG7, ITGB3BP, PPP1R12A, TRMT13, CHORDC1, BTG2, SUGT1, DIS3L, SPARC, SLC39A3, FBXO22, TIE1, ARRB2, SPINT1, BCL11B, SENP2, ADCY7, SLC30A9, ATP1A3, ANGPT4, BMP1, FBXO3, NOL3, PRKACA, GBX2, WDR3, GNAT1, EIF4B, PPIL3, ARL6, YEATS4, REV3L, LEFTY1, KCNK9, SDK2, PAIP2, MAPKAPK3, PLRG1, TPR, CCAR1, HNF1B, ZCRB1, HES3, KCNV2, MARCHF5, NTRK1, GSX2, TANK, ACTN3, PTPN11, SEMA7A, COPS2, UBE2E3, ACVR2B, KCNA3, PERP, INPP5J, GIPC1, LIM2, VPS4B, EIF2AK2, WNT5B, CMTR2, POU4F3, ASIC1, DBN1, TSR1, RELA, MDM4, STC2, DRD5, BARX1, GEMIN6, FAM111A, SKIC8, SMARCD3, GRIN2D, KLHL20, PIWIL1, LUC7L2, SPICE1, SIDT2, SLC6A4, PSIP1, RHO, DCLRE1C, OVOL1, NKX2-8, KCNK13, ZNHIT6, ZW10, NSUN6, MFNG, SSTR1, KCNJ9, TUBB3, ETV4, GPR68, TGS1, GINS1, NUP43, TRDN, HOXC10, SH2B3, CLN3, TMEM175, KCNK1, TDRKH, SNX10, UTP23, KCNA1, PROC, TIA1, RNF145, IGF2BP3, S1PR4, KCNK3, PRKRA, LHX3, DYNC1I2, IFT74, EGR2, RGS14, CHRM5, MEN1, DDX46, OXTR, KRT16, FLT4, GTF2H3, PTGER4, DAZL, TOR1A, CABP4, BCAT1, DNAJC3, TEX10, CYP27B1, SHH, THY1, AVP, PRKAR1A, LIG4, UNCX, SIX1, BDKRB2, FOXF1, CNNM2, EPRS1, LINGO1, HES7, SMAD3, SNRNP48, POLB, SNRPN, NOTCH1, KCTD11, PSPC1, SPDL1, ASB2, KCNQ1, WNT4, APOBEC1, GSK3A, MYADM, LIMS2, PSMA1, POLR1D, UBA5, TACR1, AIRE, ZMPSTE24, CBLN1, LRRTM1, SHQ1, POU3F2, FOLR1, EMG1, CRYBA2, NISCH, LRRC4B, HOOK1, PLK4, NSMCE2, PTPN6, SOX8, AMELX, LHX2, TEFM, NOX4, BSND, ANAPC10, IRX1, PSMA2, QRSL1, PPP2CA, CTNNB1, MNS1, STK11, FOXG1, ELP2, TBXT, FOXC2, GIPR, SLC9A3, SENP6, TPP2, RFTN2, MELTF, SCN4B, CEP43, TPX2, KLF15, DHH, PCGF2, CDX2, PLXNB3, AVPR1B, MC2R, SCLT1, PTBP3, IGF2, CRMP1, KISS1R, ATP4B, SLC12A4, SSTR5, TLR9, C1QL3, ADGRG1, ACTL6A, SHCBP1L, PLA2G6, CAMSAP2, SIPA1L3, GALR2, HNRNPD, POLH, THUMPD3, GDF11, ING2, SRF, ATP13A1, KCNA5, YWHAG, C5AR1, FEZF1, XIAP, BMPR2, CNOT6L, INHA, HAPLN4, ESCO1, COPS3, TEAD2, FZD2, SLTM, FMOD, PDGFC, P2RY1, CCNB1, CCT2, SCNN1B, CCNT1, GPATCH1, MC3R, CDCA2, ATXN3, RIMS3, DPYSL2, JPH3, NEFL, WFIKKN1, PLPP3, POLR1F, ASF1A, NAPA, SHPRH, ERCC2, BMP8B, DYRK1A, HCRTR1, MSX2, RAB11A, EGR1, MKKS, DNAI2, POLQ, AP3D1, CACNG5, CDKN1A, RFC3, RAG2, USP26, SLC8A3, AKR1B1, WFS1, PSMA8, PPIF, NBN, RNF13, SLC12A7, GREM1, ASS1, SEPSECS, CORO1A, CTR9, CACNG6, KIN, MYH7, STX4, NUP50, NUF2, SMAD2, MCM8, CDC16, RNASEL, DMC1, RIOK1, UBE2T, CAMK2D, HTR1A, RLIM, DNAJB11, OXT, SLC25A17, CITED2, FASTKD2, ORC5, PALM, KATNAL1, HOXB4, HSD17B1, CNOT7, RPS23, DLX5, GEN1, SOX18, OLIG3, DTD2, HOXA5, ATP2A3, GPR37L1, KCND1, SLC17A7, SYNDIG1, ABCG8, TFB1M, GMNN, METTL1, METTL15, TRPM2, SLC25A33, PRP4K, RP1, ESRRB, TNNI3, TUBGCP5, SYT7, HDAC4, ACTN4, ABCE1, CXCR3, VSX1, CDC123, ONECUT1, CENPI, SLC32A1, ABRAXAS1, SLC9A1, GRIK5, WBP4, DTX2, KPNA3, TOPORS, POLR2D, TMOD3, XPO1, HOXB3, PYCARD, AQR, MAB21L2
